Gene lists read by software from the paper's tables and supplementary files (Rummagene). Names were converted to human gene symbols, whatever the organism studied; row order is not kept.

Genes (18): RPS27 RPS16 RPS29 FAU RPS5 RPS25 RPS18 RPS28 RPS19 RPS23 RPS15 RPS13 RPS21 RPS20 RPS17 RPS24 RPS26 PSMD1
Column: 10661_2023_Article_11951.nxml--Unnamed_0
Caption: 2 shows the positive and negative resistance of bacterial samples to heavy metals. Table **1**  Measuring of bacterial tolerance for different heavy metalsZn2+S1S2S3S4S5S6S7S8S9S10S11S12S13S14S15S16S17S18S19S20S21S22S23S24S25S26S27S28S29S30

Paper: PMC10593623
